Paper: PMC11016267
Gene lists read by software from the paper's tables and supplementary files (Rummagene). Names were converted to human gene symbols, whatever the organism studied; row order is not kept.

Column: dddt-18-1115.nxml-Table_2-Name
Genes (10): CASP3, JUN, EGFR, MYC, CCND1, PTGS2, MMP9, IL6, EGF, ESR1
